Gene lists read by software from the paper's tables and supplementary files (Rummagene). Names were converted to human gene symbols, whatever the organism studied; row order is not kept.

Genes (14): GZMA, S100A4, CEBPD, KLRB1, IL7R, KLRC1, IL2RA, SLC4A10, KLRF1, NKG7, FOXP3, KLRG1, GNLY, CTLA4
Column: 41467_2025_58999_MOESM1_ESM.pdf-77-CD3D

Genes (12): ITGB1, GZMA, KLRG1, CEBPD, GZMK, KLRB1, CCR7, SLC4A10, S100A4, CD8A, GZMH, CD4
Column: 41467_2025_58999_MOESM1_ESM.pdf-78-SELL

Genes (16): GZMK, S100A4, NKG7, NCAM1, KLRB1, KLRF1, CD8A, ITGA1, KLRC1, KLRG1, CEBPD, GZMH, KLRK1, SLC4A10, XCL1, GNLY
Column: 41467_2025_58999_MOESM1_ESM.pdf-79-GZMA

Genes (15): CCL4, CTSB, IRF1, IL10, MMP19, MSR1, CCL20, CSF1R, CLEC7A, MRC1, CXCL9, TNFSF12, MARCO, IL1B, VEGFA
Column: 41467_2025_58999_MOESM1_ESM.pdf-81-KYNU

Genes (22): SPP1, CD86, VSIG4, THBD, MARCO, IRF8, CD1C, CD63, CLEC10A, IL3RA, CLEC4C, C1QA, FCGR3A, NRP1, MRC1, CD163, ITGAM, FCGR1A, BTLA, VCAN, CD1E, CLEC9A
Column: 41467_2025_58999_MOESM1_ESM.pdf-82-CD14

Genes (19): CD14, FCGR3A, GNLY, CD8A, CD19, NCAM1, XBP1, CCR2, CD86, KLRC1, JCHAIN, BANK1, ITGA1, KLRF1, MARCO, CD27, MS4A1, NKG7, KLRK1
Column: 41467_2025_58999_MOESM1_ESM.pdf-85-CEBPD

Genes (7): CLEC9A, MRC1, THBD, SPP1, CD163, C1QA, BTLA
Column: 41467_2025_58999_MOESM1_ESM.pdf-86-FCGR1A

Genes (2152): YWHAH, RAB22A, HECTD4, GSK3A, XPR1, BAK1, CCL22, CYB5R3, MAPK6, NCKAP1, PPP1CB, NT5E, LONRF1, JARID2, DAXX, MOV10, CDH5, DCLK2, FBXW11, ANPEP, PPP1R12C, DGAT2, MAPK8, RLIM, TRAF6, GATAD2A, MTCL2, STXBP2, IRF7, PUM1, PPM1A, PSMD11, ACSL3, MAZ, RP2, PCID2, ACTN1, ARL6IP6, NLRP12, CUX1, GABRP, CPNE5, CARD19, CMTM6, SLC35E4, UBTD2, BTBD19, GOLPH3, LARP1B, NFE2L2, S100A6, PTPN1, CDKL5, LRWD1, SWT1, PMEPA1, ITGB3, DHX38, MUC12, HARS1, NDRG1, FADS3, RPS4Y1, MAPK11, CHP1, VCAN, TRMT6, MYOF, SERINC3, ZNF674, TTC7A, C16orf46, SBNO2, DDX60L, CIMAP1C, MAPK7, GNA13, ACTR2, ELF4, MAPK8IP3, GABRR2, KCTD7, SPACA6, RUSC2, ADGRE2, MAP4K4, CNTROB, HNRNPH1, NRBP1, FRS2, SEPTIN7, SGTA, GPR161, MAP7, PLSCR3, STK10, TLCD1, HAS1, PAF1, MEX3C, PLCD1, PLXNA2, SH2B3, PLLP, TOP3A, MAP1LC3A, CDIP1, DPM1, ADRM1, LBH, ANXA11, PSMC6, CRTC3, CCN3, PPP2R3C, MSRA, SSBP3, RBM6, KYNU, STAT6, ZNF296, HAVCR1, ELOVL1, TAGLN2, UBR4, RHBDL3, MLF1, DMTF1, GNAS, FERMT2, GLIS3, COQ10B, MYL11, HAVCR2, SEPTIN11, PRDM11, MAPRE1, OSBP2, TTPAL, FHOD1, BLOC1S5, LFNG, B3GNT7, THRB, SLC25A24, PPP4R1, PHYKPL, PRMT2IP, ABCC3, LSP1, ZNG1A, HIGD1A, CDK14, MAP4, ZNF276, BAG5, TMEM176B, NUMB, ZBTB46, ZMYM5, LENG1, PEDS1, TESK1, TBC1D23, OGFR, KCTD5, CASP9, KIAA0232, DAGLB, ZDHHC17, MMUT, RAPGEF3, TVP23A, HABP4, CCDC88A, PITPNB, MMGT1, NCOR2, LMCD1, CXCL8, ACACA, LPAR3, TRIB1, MTSS1, SLC39A6, NGEF, PNP, ZHX2, BZW1, CHSY1, CDYL2, PGA3, WASL, PHLDA2, MTHFS, PTMA, DSC2, IKZF1, ZNF430, NRIP1, RALGDS, PMAIP1, AMMECR1L, CFAP52, STXBP1, VEGFA, DNAJC5, DNAJB6, NPIPB3, SC5D, SLK, TIAM1, DGCR8, NFIL3, OSBPL11, GMEB2, EVA1C, NAV1, EIF5A, CHFR, NLRP1, UAP1L1, TUBB2A, HGS, R3HDM4, SNX25, GNL1, RRN3, YBX3, STARD8, LOC102723475, TCIRG1, LRRC8C, KLF9, S100P, ZFAND2A, HPCAL4, KDELR2, CTTNBP2NL, TMUB2, GALNT3, UBALD2, ZDHHC6, BHLHE40, CD300E, SELENOI, INKA2, ZFP36, EIF2B4, RXRA, CDC37, MMP2, CCNT2, EVI5, ANXA5, TRAPPC10, H3-3B, ADA, SLC8B1, PLXNA3, GPBP1L1, ROCK2, TNFRSF10A, EMD, APOBEC3B, POU2F2, ANXA1, PLK3, MMP19, LCOR, ZEB2, KDM5D, SERAC1, KDM6B, TMEM87A, FAM219A, LPIN1, JUNB, C12orf75, SH3GL1, CD55, KLF8, SERPINE1, NSUN4, BATF3, ZCCHC3, DLG4, SKI, PTBP1, BAG1, TMEM54, USP9Y, DIP2B, LIMS1, SLC43A3, GLTP, UST, ZC3H12A, WDR82, LIMS2, EP300, SPRYD3, EIF3J, KBTBD2, FBRSL1, GADD45B, RDX, GRK6, TMOD3, ELFN1, JAK1, DDX21, RPGR, MARK4, INO80C, LILRB2, FOXO1, ACOT7, LGALS3, SERINC2, CMIP, RPS6KC1, HS3ST3B1, EIF5, CCNYL1, RORB, ST6GALNAC6, CAST, GSTO1, UBE2Z, ZNF683, TP73, PPP4C, TBC1D25, EMP3, ABI1, CLIC4, PXN, MORF4L2, GPRC5C, MAGT1, RIPK2, TPM3, KMT5A, DYNC1LI2, TOX2, PIGA, EDC4, GPRC5A, PBRM1, ZCCHC2, DNAJB1, S100A2, ARHGAP21, IFITM10, GDI1, NR4A1, RPN1, SLC6A8, RNF103, CD53, TRAK1, RAP2C, SLC2A3, CDS2, MORF4L1, TRIM36, FNIP1, SLC38A1, SRCAP, HDGF, PRDM2, CAPZA2, DDX3Y, BEX2, WARS1, PLEK2, PPP6R2, RING1, MAPK1, NACC2, BIRC6, IL6R, KCNC4, PRPF4, PTGDS, SPI1, KDM3A, CDC42BPB, RARA, FAM20A, PPP1R12A, CAPN15, DHX40, TMBIM1, MECP2, CHRM3, MAPK1IP1L, KDM2A, MCF2L2, RGL2, SLC2A6, CD99, CISH, USP53, IL1R2, CCDC6, TP53INP2, ALYREF, CTIF, CRIP1, RGS12, HDAC7, ATG101, KCNH3, ATG4B, SAG, KREMEN2, ADGRE5, UBE2K, PDE7B, DNAJC21, HECA, PTMS, SH3TC2, GK, MICALL1, CCNY, ZFPM2, ISYNA1, TDG, ECM1, ASH1L, PHLPP1, DUSP1, SERINC5, ERF, AGAP9, RHOB, MACO1, DDX17, CEP164, C9orf78, MRFAP1, BRD4, SDC2, POC1B, PKNOX1, C11orf24, HSP90AB1, HM13, DNAI1, MGAT2, ARHGAP17, HSPB1, CALHM2, EIF1AY, CAVIN3, TWSG1, PPP1R14A, SMARCA1, TTYH3, MAST3, ADD1, DYNC1H1, RSF1, DUSP7, PLEKHG6, EIF4A1, CSNK1D, ITGAX, INO80, JMJD1C, ETS1, YIPF4, MSN, UBE2D3, STX2, CAP1, KLF11, FURIN, HSP90AA1, GCNA, EZR, EIF6, HPCAL1, DCHS1, IER2, KLF3, PDLIM1, HCN3, ALDOA, CKAP4, SZT2, LILRB4, MARK2, NFAT5, STARD4, RTKN2, NDST2, KIFAP3, DPH3, CSPG4, ZNRF1, WDR13, ATP13A3, RHOC, RABGEF1, HSF1, ELOVL7, NR4A2, NFKBIA, PRR5L, ULK1, RRAD, BLTP3B, FLT1, CHST15, ACAP3, IMPDH1, DUSP8, FYTTD1, AFAP1L1, NFE2, SH3RF3, ULBP1, IFI30, ADGRG1, RTL8C, NOP10, EMP1, RALA, F11R, SLC12A6, TES, ATXN1L, RNF10, UBE2A, CKB, ACAT2, MEX3D, DAG1, WIPI1, PPIA, KLF16, CDKN2D, RBM47, GALNT1, TMF1, DEDD, HCAR3, KMT2E, GALE, CFAP161, RRAGC, ANKRD11, RNF5, H4C14, KANK2, PDGFB, LAMA5, ANKRD33B, NIBAN1, LIPN, TOR1AIP2, RAB5C, USP7, MAPK8IP2, ARFGAP3, TM4SF19, KATNIP, ARHGAP26, MNT, ATP5MGL, ELK3, RUSC1, FXYD5, MARCKSL1, RBM7, GBF1, SH3BP2, NRBF2, THRAP3, FDFT1, PLXDC2, IL36R, CEP170B, ARF4, LMBR1L, ABTB2, ECE1, SLC16A10, WDR48, MBOAT7, GCOM1, SRGN, DNAJC14, LEMD3, UIMC1, IKBKB, NR3C1, RYR1, SEMA4B, PAFAH1B1, HMGCR, ZFP36L2, TAMALIN, RAB10, DUSP18, VAT1, PPP6R1, NXF1, EVA1B, GSG1, ZBTB21, ZNF800, GPBP1, ZDHHC2, TAOK3, CHMP7, RGS13, USP9X, IDS, CSRP1, TUBB6, JUP, MAPKAPK3, RUFY1, PAIP2, INPP5A, ARL6IP1, CTNNB1, LPCAT1, KPNA4, SYNGR2, SOCS6, CUL4A, SERPINB8, RAB1A, CPAMD8, GOLGB1, AK1, ZGPAT, RAB35, HNRNPU, SGMS2, TMEM39A, HIP1, SDC4, SOX13, NOCT, ENTPD6, LENG8, HMGN4, B4GALT5, FUT7, AXDND1, P2RX5, RPS6KA3, ARPP19, VPS26A, ARHGAP27, S100A12, CIC, PFKP, SIK2, BTAF1, CDC34, SCML1, KTN1, CCNA1, FBXW7, CEP295NL, UBQLN1, KDM5B, CLK1, SENP5, CTBP2, GGN, KCTD10, IL4R, PCNP, BIN3, SEC14L1, CTDP1, CCDC9, KATNAL1, MXD1, SFPQ, R3HCC1L, PDE8A, SEC24B, ESYT3, UTF1, TIMP2, ORAI1, SPIRE1, KLHL2, NUP88, SIK3, ATN1, RABIF, RAPGEF1, EHBP1L1, REEP3, UBA2, SH3GLB1, C1orf21, LYN, WDR45B, RIMS2, DYNLT3, PPIL4, LRFN4, HSD17B7, PCBP2, GFOD2, CAMSAP2, TMUB1, NFKBID, VCL, FOSL1, ARF6, NDUFB9, ADAM8, SCFD1, SENP2, LRCH3, DSP, PAPSS2, DNMBP, FAM89B, MLX, TGFB1I1, SPTAN1, HCAR2, RCE1, AQP9, CSNK1E, SORCS3, UAP1, PLEC, PURB, ZNF407, MED13L, GLUD1, DYNLL2, PTPN6, VENTX, JHY, CCDC82, SLC9D1, ZNF335, NPIPA1, BTBD9, P2RX1, ARHGAP30, AGO2, FOXP4, TLE4, SAP30BP, OTUD5, SVIL, CD300C, PPP1R15B, ADTRP, CXCL16, PLCD3, TMEM43, FYN, FKBP1B, GPR162, GLRX3, DLGAP4, GPCPD1, PJA1, STK24, GDF11, CALM1, HMCES, IQCJ-SCHIP1, ZFYVE1, ANKLE2, RCOR1, YWHAG, NFX1, F12, TCP11L2, MFSD6, GRAMD1C, EPB41L5, TNIP2, MB21D2, PHETA1, LRTM3, CLIP2, VPS37B, CDK17, LETM2, TMBIM6, SLC26A11, TOB1, PRSS3, STAG1, PCNT, TLE1, MPP1, TREM1, MICA, ENG, SYNE3, SEPTIN2, SERINC1, MAFB, PLP2, EIF4G2, KLHL26, OGT, F5, ARL8B, DNAJB5, LRRC36, F3, TIGD3, RFLNB, MYO1G, SACS, FUS, FRMD8, PTTG1IP, FPR3, ARHGAP23, TAF1B, SPEN, SEPTIN6, KRAS, NECTIN4, ARHGAP31, MAMDC2, CUL1, CALHM3, LRRC40, RAB5B, ECT2, FPGS, STX11, OAF, STK38L, FXYD7, NKG7, SLC23A3, AFDN, CEP112, RAB1B, CDK9, PAPLN, NUMA1, MAGIX, PUF60, AXIN1, SNX12, COQ7, SLC38A2, HECTD1, NCOA6, CTNNAL1, CA8, ACSS2, CHMP1A, SLC16A3, CACNB1, PFN1, CYRIB, IST1, DISP2, RAC1, APOBR, CSNK2B, FOXK2, ABTB3, MARCHF6, TAGLN, FMNL1, NLRP3, MYO1C, HIVEP1, EIF3A, DGKD, WIPF2, AAMP, RCAN3, ESAM, ATF4, TP53BP1, SNN, GPR132, TFPI, VASP, CRK, SRSF4, SYN1, GLIPR2, ACTR10, TSPAN15, ANKUB1, UBA1, FCHO2, KMT2C, DUSP6, SLC10A3, RAP1B, MVD, VLDLR, CYTH2, WDFY2, RIPOR1, GLS, NACAD, SAMD4B, MAP3K8, CAMK1D, DDA1, APLP2, ANKRD12, DAGLA, IGFBP6, BTG3, DNLZ, ACLY, SUN1, HBEGF, TPM4, CDC42EP2, MICAL1, ACKR3, RHBDD2, TSSC4, EIF4H, IRAK2, PPP1R15A, TUBA1A, EFNA3, DOCK3, MYADM, CLIC1, CBL, SSBP4, RHEB, LONRF3, H4C13, FAM167A, PPFIA1, CYTH3, JUND, CD9, ILRUN, UTY, ITSN2, CAPZB, PLAGL1, FCGR3B, CNST, PTPN12, FIP1L1, SPMIP6, TRIM47, CNTN5, ARPC1A, TNFRSF6B, LILRA4, ZFP28, MT-ND4L, SP1, ERC1, KCTD17, KIFC3, AIDA, SLC26A2, RBMS1, PPP2R1B, ATP8B2, FAM177A1, TENT5C, BIN1, PPFIA4, FAM107B, SH3RF1, CD300LB, CHIC2, MTMR12, MYH11, VRK2, CEBPG, ADIRF, ZMIZ2, MET, NPLOC4, ARRDC2, ZBTB7A, METRNL, NUFIP2, SLFN11, HNRNPH3, IFRD1, NRIP3, LRRC42, NOTCH3, CSNK1G2, BSG, SUB1, OSBPL8, ECPAS, TMEM164, TRNP1, CRY1, TNS2, C19orf33, FBXO38, DHX15, IER5, RNF2, MIDN, WDR44, TMEM11, CHST1, DOCK7, TMEM181, CRLS1, TRIP10, AHNAK, KCNE1, SYT12, STK26, HBP1, AFTPH, ORAI2, FBXO11, VDR, NFKBIZ, CNOT12, TRIB3, RALGAPA1, PLIN3, OXSR1, GATAD2B, SRGAP2, RAB2A, PTK2B, CXorf65, PWWP2B, PTPRE, SQLE, RBPJ, TPRG1L, FMNL3, ARID4B, CDC42SE1, VDAC1, IL2RG, HYCC1, CD276, CELF1, SULF2, LUC7L2, AP2A1, NSMF, TMEM131, CHMP4B, PTPRH, ORMDL2, HOMER2, ENO1, PLAUR, SGMS1, CACNA1G, ZFAND3, SLC71A1, FNDC3B, BCL7B, SLC43A2, B4GALT1, SYNGAP1, EIF1, GNB2, RAB5A, AGPAT4, SELENOS, ATP6V0B, OSTN, TRIOBP, ST6GALNAC2, BLZF1, CLDND1, REPS1, CNBP, SMAD3, RBBP8, STX5, PAPSS1, S1PR3, NUP98, ACTR3, PLXNB2, SEC22C, TAF13, DDR1, RHOU, SAV1, PQBP1, LRP1B, FLNB, P2RX7, C3AR1, TOB2, BCAR3, DPYSL3, ITCH, CSRNP1, MED13, ITPRID2, SNW1, MPP3, PNPLA2, STARD9, GABPB1, CSNK1A1, RNASE4, ADAP1, PITPNM1, MTHFD1L, FAM193A, JPT2, SP2, TNS1, A1BG, ZMIZ1, TMEM184B, RASA3, MYO18A, GRHL1, LMNA, SLC9A8, AQP3, SLC75A1, INTS6, CFAP97D2, DYRK3, RLF, MTMR11, JOSD1, DENND4C, KLF6, MKNK2, OGDH, ATP1A1, GBE1, CWC25, THAP4, MAFF, CRIP2, FFAR2, NOL4L, SCN9A, CHD8, SMG6, LY6G6C, PTPN11, RIT1, ZFC3H1, SNRK, LRRFIP1, CDR2, ITPRIPL2, IL3RA, JAZF1, ATP10A, COL5A1, NECTIN1, DNASE1L1, WDR1, ACTR1A, ATAD3B, ATP2B2, CNIH1, ARIH1, MAP3K11, SLC25A29, ZFP1, NES, CGRRF1, RAB11FIP4, HAUS2, DSTN, CEBPB, DHCR24, CAPZA1, WDR47, BEGAIN, ZNFX1, ANTXR2, MRTFA, HNRNPK, EEF1A2, NAMPT, GPATCH11, PSPC1, TMED5, GEM, CYP51A1, MTMR9, PPIL6, BAG3, TOP1, TBC1D12, PACSIN2, ATP2B4, RAD21, TRPV2, GPR153, TIPE3, ARL8A, EHD1, YPEL5, CACHD1, GABARAPL1, RAB11FIP1, EGR3, PANK3, CCM2, ALPK3, PRKAR2A, LGALS1, SORT1, POR, IDI1, ZRANB1, LARP4B, FTH1, CPNE2, RNF122, REC8, CNPPD1, MVP, AREG, RTL6, HOOK3, SMU1, YWHAQ, DAAM1, BCL2, LSS, ZBTB2, HSPA1B, RASGRP4, GNAI3, SLC25A1, PSAT1, NANOS3, LILRB1, KAT6A, TUBB4B, SLC22A14, MOB3A, ENDOD1, TBK1, SREBF2, NPEPPS, DBN1, CHD2, FGFRL1, SLCO3A1, USP14, SELPLG, A4GALT, DUSP11, CGAS, ZSWIM6, KCNJ12, GMEB1, FSD1L, ST3GAL2, CCRL2, ARL17B, CYCS, UBE2R2, PHRF1, KCNN4, ZC3H18, ZPR1, CDKN2B, CCL24, EIF4E, AKAP13, MTMR10, SLC25A25, ZNF274, SMC5, CNOT4, EGLN2, KIF21A, RNMT, FCAR, B3GNT2, KLF7, SHC1, HEG1, DUSP16, TNFSF4, SUPT6H, CD5, YWHAZ, ELK1, SLCO4A1, STAG2, NOTCH1, PAG1, ZDHHC1, TAB3, HSH2D, EHD4, SLC71A2, RABEP1, DCSTAMP, VPS4B, HNRNPM, FADS2, BAZ1A, ANXA2, RHOA, SLC35D4, TUFT1, VCPKMT, ADAMTSL4, SOCS3, EMSY, NIPA2, SAMD9, ITGB1, LATS2, TPSB2, SYNJ2, CYP2S1, TLK2, MICAL2, NDE1, SLC35F5, PDLIM5, KSR1, OGA, ARL4A, ARC, KATNA1, CAMTA1, GFPT1, TP53I3, TMEM170A, LPIN3, KPNA6, KCNB1, BMP6, SLC20A1, RB1CC1, OAT, CHRAC1, NTSR1, ZFAND2B, LIME1, RANBP9, PDLIM7, KIF1B, KLF2, SCUBE2, LUC7L, ZFR, RABGAP1L, KPNA1, CBFA2T3, UBE2H, RYK, NR4A3, RASL10A, PICALM, ZBTB49, SLC17A5, MMP17, SNX15, ANKRD28, DCUN1D2, KLC1, CSTB, USP12, ATOSB, SERTAD2, DNAJC1, PSMD1, PHACTR2, PITPNA, GON4L, SUN2, CDKN1A, TWF2, NIBAN2, AGO3, STX12, MED25, SKIL, KIF1C, SIRT2, IGSF8, VOPP1, PDE4A, CYTIP, XRCC6, ZNF219, FOSB, TTC19, PLCXD1, CCNK, CARS1, DCST2, TARS1, TBKBP1, RASGEF1A, KBTBD8, RBM8A, SF3B4, CARMIL3, SZRD1, TOR4A, RAD23B, FBXO34, TM9SF4, DYNC1LI1, WWC3, LY6G5C, INPP1, SPTBN5, PDE2A, FLT3LG, S100A11, STK25, ZNF341, CTXN1, NEDD9, SMG1, ZNF326, CCL3L1, STRN3, FBRS, ASB6, PHETA2, IRF4, ABHD12, CAMKK2, SF1, CDV3, CSNK1G1, IRF1, FOXK1, TRAF5, PHF1, FAM53C, DENND1B, REXO1, HMGCS1, TRH, GPAT4, IGSF3, CD109, DYNLL1, BBC3, TADA2A, FGR, STAU1, UBR2, GOLT1B, DIRAS1, PDGFA, ORAI3, FBXO8, ELF2, ATP6AP1, NECTIN2, OLR1, SBDS, CIART, TYRO3, PITPNM2, TMEM217, MYORG, AZIN1, UNC13B, ZBTB43, FXR2, RNF13, CCT5, FGFR1, P4HA2, CSF1, IQSEC2, L1CAM, MBD1, SPAG9, VIM, CDC73, TUBB3, DNAJC7, SACK1G, SH2B2, YWHAE, RNF19B, MAFK, LAPTM5, STMN3, RARG, FPR2, GK5, ATXN1, GTPBP2, NOSIP, RGS17, PAFAH1B2, HRH1, ADAM17, TIMM17A, TIMP1, SAR1A, CAPN2, SLC25A37, RUNX3, C5AR1, VEZF1, RAB43, SCYL1, RETREG1, ODF2, NAPG, SLC61A1, TRIM3, FAM114A1, PTP4A3, SLC6A6, CORO1C, PCBP3, ISG20, CD58, SMOX, TRIP12, DYRK1A, ATP2B1, CDC14B, NHEJ1, NBPF26, CASZ1, ABR, RFX1, BAIAP2, DDX5, PTBP3, CDK16, RAF1, FEM1C, PPP2R2A, SPSB2, CDC42EP4, RNF19A, RNF11, SRSF2, VWCE, SLC52A2, PEF1, BACH2, LRRC57, SLC39A13, TUBA1C, C1orf198, PTPRO, TAOK1, ARID5A, HEXIM1, CLCN6, GNE, ETF1, RNF145, UBAP2, C3orf52, ARHGEF40, SLAIN2, RAB21, FKBP2, SMURF2, PRICKLE3, POLG, GNB1, RELT, NCBP3, NR1H2, JUN, PIK3R5, LY6G5B, DOCK6, PECAM1, DOC2B, RBM39, PPP4R2, ARHGEF7, POFUT2, WNT2B, KCTD15, C22orf23, S100A1, LIMD1, CD180, FMNL2, MAP4K3, MAP1LC3B, ADORA2A, NRAS, AKIRIN1, MOB2, MAP2K1, RASSF7, RTN4, RBM5, PATL1, SLC4A2, ODC1, CENPT, ATP11C, TFE3, ZNG1B, ITGAM, IL10RA, BCORL1, MTPN, FABP3, CRTC2, ST6GALNAC4, TMEM158, RC3H1, BCR, CASK, SMAD7, PPP1R2, CPTP, RAB11A, PNPLA6, TRERF1, ZNF592, ARHGDIA, CHML, SLCO4C1, KPNB1, TWF1, WWC1, SLC25A13, FRYL, SHOC2, STK40, ZDHHC20, TLNRD1, TICAM1, SESTD1, ZNF394, MYO5C, SPHK1, FBLN2, GAS2L1, RAB11FIP5, UBE2S, VRK3, PXK, PRKAR2B, RAB3GAP2, TKTL1, MEF2D, SLC25A33, NHERF1, PDCD10, PHLPP2, SDS, RO60, THAP11, CASP7, AKT3, TPCN2, TP53I11, MAST2, FBXO30, NUMBL, ZNF655, RAB11B, ENHO, U2AF1, MYO9A, DST, NPTN, PER2, ATP6V0D1, ATF3, DLST, DVL1, CLIP1, CREBBP, EHD2, PSEN1, KNSTRN, TRA2A, PBX2, SAMD8, ABL2, STX1A, AHDC1, CTSZ, PPP6R3, PANX1, RAB31, PIEZO1, RNH1, KCTD21, FZR1, ZFY, SLC12A2, ADORA2B, ALCAM, PPP2R2D, MFSD12, QSOX2, PKM, CCNL1, GPR35, ASAP1, MFSD2A, CD6, OPTN, PRXL2C, IGF2BP2, UBAP1, ITGA5, ADIPOR2, THBD, RAB8B, S100A16, CYSTM1, IL1R1, NHLH1, FOSL2, NUTF2, ZNF385A, ELMO3, DHX9, VCP, DOCK11, ACTN4, CLCF1, PNMA1, ESYT2, CD83, RBM25, CTNNA1, MAP7D1, SSBP2, ADARB1, RASSF8, SARNP, DDAH2, EIF4G3, NFATC1, PRELID3A, CCR1, SEC23A, EPHB3, DNAJA1, CEP135, SMURF1, MAPKAPK2, CD8B2, FBXO5, RNF4, LHFPL2, PRKCI, SEMA6B, CD151, GSTM3, HYAL1, ACSM6, NOD2, CAB39, AMD1, DHCR7, ACVR1C, RIPOR2, MOK, DYM, RAI1, SMIM13, NUP153, IP6K1, CYTH1, ARHGAP10, NAA50, AFF4, TRIM8, HMGA1, MYO6, HCFC2, TXNIP, RASAL2, SLC15A3, PXDC1, BRD2, IQGAP1, CREB3, S1PR4, MALT1, KLF10, PCBP1, SMAD2, UBR1, LILRA6, ZBTB17, LRRFIP2, NBL1, BAHD1, ARL3, DCUN1D4, UBE2B, CERS5, CSK, ELF1, GRB10, RIOK3, ZBTB7B, MT-ATP8, PPP4R3A, AREL1, PTPRJ, CCSER2, NAGS, RHOF, PPARG, SLC7A1, SLC25A19, MN1, NEU4, PLBD2, USP34, FDPS, WAPL, TMEM176A, S100A10, CPEB4, YY1AP1, BAZ2A, GAPDH, ITGB5, UPP1, TEX2, RHOD, CDKN1C, NDUFV2, UBE2Q2, PEA15, BRPF3, CDC42, PAX8, SH2D3C, ZNF706, SANBR, NHSL3, SGK1, ZC3H3, UBXN7, ANKDD1A, HTRA2, PTGER2, KIF2A, IWS1, RTN2, MSMO1, GIPR, FKBP5, GIT1, MTRF1L, PAK2, NPIPB13, LDLR, RALGAPB, TNFRSF1A, GNG5, LRRC8A, FLOT1, RAB6A, ACOT9, FLNA, ATP11B, DRC2, MVK, WAC, TMEM248, ESPL1, PRELID3B, PTPN9, ERGIC1, DNALI1, B4GALT2, PRNP, LITAF, FASN, NFE2L1, GALNT4, LRRC59, GNA15, ERVK3-1, PIAS4, TAF7, RAPGEF6, LMBR1, TMEM86B, CRLF2, IQSEC1, USP32, TPPP, PNPLA8, MCUB, IFFO2, ACHE, PPARD, INO80D, KDM4B, KIAA1191, LDHA, SIPA1L2, DGKA, HRAS, FBXL3, ST3GAL1, TULP3, ZFAND5, FLII, VAPA, MARCHF8, PUSL1, HIPK3, KCMF1, SELENOK, ATXN7L3, ITGB7, ENPP4, RFX2, BRPF1, TOP6BL, CAPG, CHMP1B, HSPA12B, MEF2A, CIB1, NCOA3, KMT5B, DEFB1, ADAM15, HIPK1, BCAP29, TET2, GABBR1, GNAQ, PPP2CB, CHD1, METAP1, BDP1, GLT1D1, TUT7, INSIG1, ABLIM3, AACS, KLF12, DCAF1, B3GNT5, FRY, TUBA1B, C16orf54, DYNC1I2, SFXN3, HSPA1A, RYBP, SH3BP4, STX3, MRAS, EXOC5, ATP1B3, VPS37C, ELOVL5, ZNF598, EIF4G1, S100A4, PHLDB1, PCYT1A, AP2B1, MTCH1, FBXO7, UBA6, NFKB2, TCF12, RNF168, USP8, INF2, SNX16, SMAGP, PLD2, NPC1, COXFA4L3, DENND5A, USP3, FHL1, ZFTA, EREG, WHRN, CD44, E2F3, STRN, MCEMP1, SRSF3, DOT1L, RAP1A, RELA, NEU1, SLC28A3, OTUD1, ZSWIM4, SDCBP, ATXN3, HMGXB3, UBE2M, TRAF4, KIF13B, SYNCRIP, GPSM1, SH3BGRL3, WDR45, AVPI1, MCL1, FHIP1B, WTAP, EML4, TIMM10B, HDLBP, MYO9B, NHERF2, NPIPB5, HSPBP1, NPIPB11, CDH20, TRIO, BOLA2, PRRC2A, FAS, DSE, PALM, RPS6KA6, CXCR4, DUSP5, IL1RN, TTC39B, UBE2D2, KLF4, GPR183, RBM12, SRC, NCK2, ITGAV, KIF5B, SPSB1, TOM1, RSPH9, RAB7A, ANXA4, GALNT10, RBM14, RGCC, LGALSL, NDEL1, CNEP1R1, IL1RAP, FADS1, C6orf132, TMEM127, BRAF, EFHD2, PRRC2C, SPINDOC, SLC17A9, TSC22D3, MKLN1, DIAPH1, TCF20, KLHL28, CAVIN1, DDX3X, PYDC1, UTP6, SUSD1, TBL2, BCL9L, ULBP2, PPP2CA, PIK3C2A, PEAK1, LZTS3, SLMAP, PHF10, XIAP, OASL, DGAT1, HDGFL3, P2RX4, ARHGEF10L, PTPRA, SLC7A5, C5AR2, RAP1GDS1, SLC41A2, ARHGAP6, GRAMD4, VPS37A, BMAL2, RMC1, VWF, GPC4, SPTLC1, NELFE, CPEB2, RASGEF1B, AGFG1, HCK, VAMP3, PPTC7, ARFGEF1, S100A13, WIPI2, ZFAND6, TPPP3, ITPKA, IL27RA, HELZ2, SLC11A1, PIM3, HDAC5, UBE2J1, UBL3, LYAR, TEDC1, DEDD2
Column: 41467_2025_58999_MOESM3_ESM.xlsx-C1Q_mono-CMs-gene

Genes (1465): BMF, DDB2, HDAC5, LYRM9, IFT172, HEXA, THUMPD1, SMARCC2, SELP, CTSC, UBB, RNF181, ENHO, GSDMA, ALOX5, PSMC2, RTN4RL1, NR1D2, TRIM22, RPL27A, LTA4H, STON2, CXCL12, ZDHHC20, DMC1, DPEP2, RAB30, SCAMP2, PCMTD1, NTHL1, PHLDA3, FCHO2, TOMM20, THEM6, TLR3, PFDN4, CLN5, TPMT, CMTM7, SMPDL3A, FCGR2B, SNX7, TLR5, HHIPL1, KLRD1, TMEM35B, GNPTAB, PCGF2, FDXR, ITM2B, LY86, LSM8, ABHD14A, CHMP2B, PDE5A, TSGA10, BBS10, KAZALD1, TBC1D9, RPL15, MOB3B, HYAL2, FRMD4A, WNT5A, AMOTL1, ENPP4, EPS8, RPS27L, SIRT5, ZBTB20, GNPTG, ZDHHC14, PFDN1, PDGFB, LDAF1, MYO1D, CBY1, CABLES1, IER5L, ARL5A, SLC37A4, FADS1, PTGDR2, CP, CCPG1, UTY, WASHC3, CLEC1B, KCNAB1, DDX3Y, KDSR, FOLR2, FOXO4, STMP1, PIK3R1, APOC1, EIF1B, CCND1, GLIPR1L1, PIGT, PRR5L, ZPLD1, BAD, RAB4A, EEF2K, IMMP2L, SLC18B1, PDE4DIP, CARMIL1, PTPN22, C11orf65, MAPK10, FMO4, SHOC1, TPD52, EPHB6, CSTPP1, DST, LRRC2, FRMD4B, MMP14, TCHP, CSTB, PNPLA7, HVCN1, CD59, PAPPA2, PHYKPL, UBC, ITGB5, TMEM70, ADD2, PTGER4, GAS6, C1QB, TMEM14C, RAB13, DNAJB2, RFC1, NUPR1, KRTCAP2, TMEM126B, COL14A1, IFIT2, SOD1, GABBR1, PRDX5, OVGP1, NUP37, ALK, DMPK, ALDH2, CCDC30, TMEM258, ZMYND11, ACP3, C1QC, PRKACB, PARN, SPATA6, SLC41A3, APOBEC2, SLC25A6, SLC9B1, PLEKHM2, APIP, SELENOT, CSRP1, SLC35E3, DNM3, EMC7, NEU1, CTTNBP2, AGO1, LPAR6, C5orf63, RHOBTB1, CHID1, RNF5, UBXN1, HAMP, ICA1, SYT17, PARD6A, DNAAF4, ARHGAP8, TAGAP, GLMP, DRAM1, TCTN1, IFI27, HMGN5, RNASE2, RBMS3, AACS, ZG16B, WIPI1, PLTP, TCF4, PSIP1, PEX39, HSPB1, CTTN, MAPK7, PGM5, RNASE1, CNPY2, PLD3, CYBRD1, CHURC1, ARHGAP42, SH3GLB2, CGGBP1, SOX4, KDM1B, JPH4, CDIPT, SMIM14, ATP13A4, APH1B, ZNF233, DHRS3, FMNL2, GPNMB, GNG10, SMIM19, YBEY, SRFBP1, CDCP1, PIK3IP1, ARL4D, ABCA6, DLEU7, CARHSP1, MT1X, DRC9, SP140, CREG1, DNPH1, CFD, MMD, BCAS3, ZC3H12D, MAGI1, SMIM20, OSBPL1A, MYLIP, CASP10, BRD8, LST1, LAIR1, ACP5, PWP2, LY75, DBNDD2, POLR2K, TNIK, ECH1, PROS1, FBXL17, SERPING1, ITSN1, MS4A6A, ZMAT1, ATP6V0E1, C2, BCAR3, C18orf32, GNAS, ARHGEF6, ZNF66, CD226, MFAP4, MYO1C, GABARAPL1, TFDP2, CXCL3, KLHL3, HLA-A, WDR83OS, GSTK1, CDKN2C, CFH, ERRFI1, KDM5D, PTGR1, FOXC1, CARD14, DUT, TRAM2, CAPS2, TMEM117, FKBP9, EDA2R, DCK, STK38, C15orf61, CDCA7L, PRSS23, AGAP1, OAS1, COPZ1, NAALADL2, LINC02798, BBS9, ACTA2, DEPTOR, TMEM14A, TMEM243, TLR4, MT-CO2, SEZ6L, AAMDC, ASB3, NOTCH4, AGTRAP, MAN2B1, PAIP2B, PDGFC, MXD4, ADGRD1, KIFC3, NR1H3, NHLRC3, AKAP7, PTGFRN, WDR48, PLCL1, CCDC50, TXK, RND3, CLEC2B, ARL6IP1, CCDC66, SCTR, MANBA, CACUL1, RSRP1, CXCL2, TBC1D19, USP9Y, ARL4C, ABHD4, ATG14, CYP7B1, TNFSF12, AQP3, TSPYL4, PDLIM1, MT1H, YPEL1, IGIP, RASAL2, MORN2, FOXO3, HHEX, SPAG16, UMODL1, SETD7, TCAF1, HLA-DQA1, DMWD, HOXB6, PPHLN1, NDUFB9, SELENOK, EIF4B, PMP22, SNX15, ODF2L, NBPF15, ORMDL1, DENND2B, DEMA1, BMPR1A, ZNF768, FCER1G, CCL23, ORMDL3, FGD5, IFI27L1, NOP53, TGM2, CMKLR1, FBXO25, TSPAN4, STPG2, IL20RB, NR3C2, IFT22, METTL5, BTBD8, CALCR, SLCO2B1, HLA-DPB1, PIGP, EMP2, CCDC28A, RTL8A, ADA2, ERCC6, SCD, PABPC1, NFE2L3, FAM8A1, PDZD11, TSNAX, NIPA1, FRRS1, SLC22A23, APOE, PKP2, CHMP5, FPGT, LMBRD1, BAX, NPC2, MTX2, SLAMF8, CABP4, MOCS2, MFF, CCDC141, BHLHE41, RNF146, RPL14, RPL26, PCDH12, SESN1, L1TD1, AKR1B1, CACNB2, BSG, DNAH17, UQCRB, ARHGAP9, SPG21, PINK1, NPL, PLA2G2C, ARHGAP5, GUSB, PTAFR, DIPK1A, CTSL, ZSCAN31, CC2D2A, NAV2, TMCC2, MT1E, PTPMT1, FBXO32, MARCHF2, CBR1, MPHOSPH8, SPICE1, KLHDC8B, TIMP1, BACC1, CLCN4, C16orf86, CEMIP2, MGLL, TMEM134, CFTR, ZNF625, CMPK1, CYB5A, MS4A7, LYL1, MPC2, SNRPN, COX7A2L, SPINT2, CPLANE1, ATP5IF1, CYP3A5, DNAL4, PAM, COQ2, ZBTB7C, SPATA13, HK3, SLC40A1, SPCS1, VWCE, ATP7A, TMOD1, CHAD, PBLD, SEMA3A, SRGAP3, PIERCE2, EPB41L2, TSPAN31, APOBEC3H, C1orf54, CORO1B, ETFRF1, MERTK, SDCBP2, TMEM107, IRAK1BP1, DSTN, HMGCL, IFIT3, NUDT12, LURAP1, LITAF, KLRC4, AKR1C3, TMEM37, DNAAF11, SAP18, CFB, TMEM179B, MID1IP1, MTURN, DERA, ARHGAP25, SCAND1, MFSD11, NFATC2, MARCO, NEB, CPM, TMSB4X, CCDC91, RTN3, SCML1, IQCK, PLPP3, LRMDA, TLR7, SELENOW, EHMT2, SULT1A1, TTC28, VPS13A, FAM20A, ISCU, MBNL3, BET1, AMACR, GIMAP1, NBEA, SDC3, EVI2B, TMX4, PKIB, BLNK, CCDC40, EDA, DNASE1L1, HECTD2, CD14, CD37, PNRC1, NT5DC1, SH3BP5, ETV1, FAM221A, PLA2G2D, TEK, SSPN, HERC2, VMO1, RAB11B, CLIP4, SLC35F6, SIGLEC1, CD28, CLHC1, CEACAM1, SPARC, ULK1, TOMM7, SYTL3, PARP1, IER5, RMDN1, ZNF319, GATM, SSH2, TNFSF13, KLHL5, APMAP, MMEL1, RASSF8, GLUL, DYNLRB1, APH1A, MICU3, DNAL1, HOXB5, MFSD6, TCEA3, RPL12, ICAM4, PER3, DOC2B, KCNE3, CTBS, ASAP2, CCDC171, CRYL1, MT2A, PRKN, ALOX5AP, HERC5, RNASE6, ZCRB1, CIRSR, ANK2, PABPC4, MDK, SAMD4A, CDH23, SLC25A26, UQCC2, GINM1, GSAP, CIPC, CCDC90B, LRRC7, STING1, WASHC2A, AKIP1, UACA, YWHAH, NUDT8, ZDHHC12, MS4A4E, NSA2, XCR1, C2CD2, CISD2, TRANK1, EIF3F, BBC3, SNX3, ZNF30, DNAJC5B, CTSS, RRM2B, PGA5, OPTN, CNOT8, TNFRSF8, RAB11A, NFAM1, VAMP8, LARP7, SLC46A1, DBP, CAT, MED11, SNAP29, GPA33, SELENOP, MAF, CADM2, ITGAM, CAVIN2, SQSTM1, LRBA, USF2, HOXB7, LIPN, TMEM18, TRPM4, GATD3, MLLT3, DOK6, MARCHF3, CD48, IFIH1, PTPN13, MAGEH1, LILRB4, DECR1, STARD13, AGL, MRPL30, SPATS2L, BANK1, SKAP1, CD200R1, ODAD4, IFT20, ITGB2, ZNF114, TRIP10, SLC25A5, BCAP29, SEPTIN8, ARAP2, STIMATE, MTCP1, HOXB3, GPS2, COLEC12, ZBTB38, ITLN1, ERO1B, NFIA, KIZ, IRF4, ZMAT3, NDUFB4, DPY19L1, SBDS, NUP214, COMMD3, HES6, TMEM71, STOM, ZC3H14, AIF1, MIMS2, KLHL24, HGF, EFCAB11, WWOX, APBB1IP, LMO4, CCDC93, PELI1, PRUNE2, IFT74, BDH2, EYS, MINPP1, RETREG3, ADGRE1, SERPINF1, HTATIP2, GCC2, KIAA1143, MGST2, RPS15A, EIF3E, KLF8, PILRA, CLDN7, DYNLT1, TMEM232, HERC1, C12orf57, ANGPTL1, TCEAL4, ACAA1, OARD1, IL7, TBC1D2B, IFT81, DZANK1, EPHX1, ATP2B1, ADK, TMEM182, EEF1D, PICK1, PLXND1, GMPR, BRI3, EAPP, AUH, H2AC17, SNX13, FCGRT, RNASET2, PARP4, ZNF524, CYB5R1, AGRN, ULK2, GNGT2, CYP2U1, TADA3, LIPT1, CD68, ARMCX3, FHIT, EFHC1, SULT1B1, BLTP3A, MT1G, UBLCP1, SAMD12, AMOT, CREM, GIMAP4, EHD3, ARHGAP6, LRPAP1, RAPGEF3, NECAP2, IDH1, ITGA9, C14orf119, MFGE8, SMIM8, WDSUB1, TRAPPC6A, BMP2K, DYNC2I2, PEBP1, TMEM14B, ZDHHC24, STEAP3, PMFBP1, FMO5, UNC5B, PDK4, CALM2, AGBL3, ZDHHC4, SPIC, ERLEC1, AHI1, ZNF181, CFAP36, SERPINB1, PEX11A, ARMC2, TAF12, GRHPR, VAMP3, ABI3, CDIN1, CAMLG, MOCOS, FARP1, OMG, IL6ST, MARCHF8, FBXO16, H2AJ, CAMSAP2, PARP15, ST6GAL1, CASK, GNG11, PPCS, DAB2IP, CYTIP, FSCN1, KCNH8, MS4A14, SPTLC3, TMPRSS4, TTC23, SPA17, ATP5PD, HIBADH, TKT, PAQR3, VWA5A, MORN4, SLC2A5, MOB1A, NEK11, WDTC1, MANSC1, IFI44L, PITX1, NCK1, KEL, EID1, ME1, POLR3GL, LEPROTL1, MT-ATP6, PLPP1, OLFML2B, AIP, EEF1A1, BSCL2, CCL17, DYNC2H1, TMEM106B, SELPLG, PHYH, CCSAP, PLAAT3, CNIH4, TCEAL1, TAGLN, FTL, FAXDC2, MAMDC2, SFXN2, IKZF2, NACA, SUMF2, DNASE2, HSDL2, RPS23, IL18, RINL, ABCG1, TTN, TMBIM4, FAM162A, ORAI3, KLRK1, SLC31A2, SLC7A7, ACAT1, CRTAP, TSPAN15, FCGBP, MCMDC2, SEC16B, LIMCH1, HLA-DMB, RNASEH2B, MYZAP, NCOA4, ZFP62, ABCA9, TMEM50A, B2M, ALDH7A1, ARL17B, CCDC24, OMA1, ATP1B1, EBI3, ZNF572, FTH1, DSC2, RRAS2, SRGAP2C, IGF1, PON2, ROBO3, MRPL34, SLC2A9, TSPAN14, HACD3, MKNK2, EPAS1, THRB, AP1B1, ZNF438, TMSB4Y, COMT, MGAT1, ZC2HC1A, SPIN2B, ETHE1, TDRD10, PIGK, SLC28A3, AKT1, JAML, CD7, CNST, PKIG, SCGB2B2, PTPN18, DNAH6, RTRAF, HLA-E, MSRB2, TGOLN2, ADH5, CCDC191, MCOLN1, CENPA, CD55, FCGR3A, INSYN2B, UBXN8, MIA3, TERF2IP, LGALS3BP, CTSH, GPR82, CLIC4, HPN, DEFB1, DNAH11, MACROD2, ARHGEF3, TRIM38, CBX7, MYL12A, ADI1, GRK5, EIF2AK4, TMEM156, MCTP2, SERINC1, SH3BGRL, HSD17B11, ARHGEF12, IFI27L2, VSIG4, NCKAP5, TK2, MT-CYB, CYP27A1, SMIM3, CTSB, RPS25, DTNB, MRC1, CLEC2D, CREBRF, SCCPDH, RPL7A, ETS2, SSR2, SPATA20, CD74, PGA3, SYNGR2, PYGL, AK3, PRNP, SHMT1, EFCAB7, CD46, LAMA2, SEL1L3, TRMT112, LIPA, DDX24, SRGAP2, SOCS6, MARVELD1, PLXNA1, ECM1, CST3, DNAJC10, CYBB, PCED1B, TMEM59, DCAF6, ICAM2, ADGRG6, RAP2A, TMT1A, SRP14, AUTS2, DAB2, NDUFS5, ARL4A, RAP2B, H2AZ1, CD163, TREML1, PSMG2, SECTM1, TMED9, GLIPR1, CXCL16, CDC14B, GIPC1, SLFN5, PGM1, GATA6, CFAP44, TPM1, ABCC5, SARAF, S1PR1, NBR1, IGBP1, TPT1, MRPS21, ARL2, ATP6AP2, MCOLN2, JUP, SH3PXD2A, BTF3, KIF16B, GAA, PHF3, TIMD4, FBF1, PPFIBP2, ASB14, CCDC14, SRGAP2B, KLHL27, POFUT3, GGACT, ADAMTS10, CALCRL, AFDN, TRIM4, LYNX1, RRAS, MDM2, CCDC125, RTF1, N4BP2L1, GIMAP2, SIDT2, FLOT2, CAPN3, GPX3, EXTL2, TYROBP, ZP1, SLC66A3, LILRB5, RGS12, STAT5A, WDR86, RPL13A, GIT1, A2M, RPS5, RTL8B, TNFAIP8, RBMS2, ASAH1, MPV17, SNAPC3, NRP2, PRIMPOL, EIF4EBP3, CNRIP1, SRI, ZMYND15, DUSP16, BBX, C4BPB, EIF2AK2, NUDT6, SUSD3, PTK2, HLA-DRB1, N4BP2L2, NDFIP2, PTPRN2, CD4, ARHGAP22, PEX12, RIDA, ANKUB1, NOP10, ZNF571, CELF6, DCHS1, ZC3H6, TSLIG1, MRPS18B, LAPTM4A, ERP29, OSER1, H1-3, GAB1, EPB41L3, ADSS1, IDNK, C18orf54, MTHFD2, CSAD, DOCK5, COL23A1, FILIP1L, DCBLD2, CES3, ACYP2, HSPBAP1, CFAP97, MPZL2, LRRC8A, CCDC34, TMEM219, PLGRKT, SNX18, PPM1N, UNC50, FAM3B, APBA1, SIRAL1, ETFB, SRSF8, ANKAR, SMAP2, STK24, KYNU, RPL10, FN1, KCNJ2, STAC3, PGD, IL2RA, RWDD1, KLHDC1, GOLGB1, ZNF883, MFNG, CD86, TFCP2L1, MGMT, TLE5, TBC1D12, GDE1, TXNIP, NDUFA8, PLBD1, CABP1, WNT2B, MEIKIN, DHRS4, TEF, RSL24D1, ATRAID, HACD4, MTAP, NEK3, FCGR2A, ABCA1, TREM2, ALDH1A1, NIPAL1, ATG2A, IRF2, SCP2, LYPD2, NOS3, CLEC12A, GLOD4, UBXN10, FMN1, RPS20, CD81, TBX1, NDUFAF3, CALCOCO1, SLC39A1, DPYSL2, DHDH, RSPO4, CTSF, SMS, GFOD1, DHRS7, DLGAP1, TCEA1, ZDHHC21, DRAM2, SNX6, INSYN2A, MYO7A, HMGN3, HBP1, SGPP1, TACR1, CTTNBP2NL, TSPAN13, CD302, CALML4, SLC48A1, FAM135A, MS4A4A, DNAI4, LY96, TP53INP1, ZNF586, GPM6B, NBDY, SMIM26, DOCK1, KLF2, KIAA0825, GCLM, AKR1A1, SMARCA2, EMC4, ABCD4, EIF1AY, ZSCAN16, ZCWPW2, HADH, ZNF688, MLXIPL, CMBL, LAMP2, AXL, RNASEK, PSAP, DENND3, ZFY, KLHL21, PLS1, NYNRIN, C3, SNX25, ACP2, SNX24, ZNF510, APPL2, NTAN1, FFAR4, KCNB1, BCL2L11, GRN, GPR155, MOSPD3, ARHGAP45, FAM9B, VTN, BTG3, PTPRM, RASL11A, PLEKHA1, NEXMIF, RPL5, SYF2, EGLN1, TCN2, SMIM35, SDCBP, SPATA7, LYVE1, CXADR, DNTTIP1, FAM204A, GPR34, MTMR8, GRAMD2B, CEMIP, CH25H, NTPCR, C1QA, RHD, RPS27, CENPP, RPL36AL, JUN, DIP2C, MT-CO1, ANXA3, PTPRB, HIGD2A, SNTB2, SAMD13, FUCA1, CLIC2, ESR1, WDR19, PRR5, RPS27A, RPP25, RACK1, IGSF21, NINJ1, TNFRSF1B, LXN, CTSZ, KCNMA1, DPY30, LACC1, RNASE3, HLA-DMA, CREBL2, KIFAP3, YPEL3, CKAP5, RALBP1, UNC93B1, GPX4, NCF1, MGST3, CNGA1, CYSTM1, AMPH, HEMK1, VKORC1, PDE4D, MMP24OS, PTGR2, RPS16, NR1H2, TMBIM6, SCPEP1, CLEC10A, RERE, ICMT, EEF1B2, SPSB3, TNFRSF25, HHAT, ZNF846, HINT1, CCR5, KIRREL1, TMLHE, GABARAPL2, MMADHC, GPR85, IRF2BPL, IFIT1, PRMT2, ATOH8, RABGAP1, PXDC1, CYP4V2, YPEL5, ZNF862, PRDX1, PDCD4, DNM1, TRIP6, ACAA2, KBTBD12, PDCD1LG2, GPR137B, HLA-C, RPS6KA2, SLC49A4, SNX9, LRRC63, TTC8, TECR, CIB1, LGALS9, EIF4A2, MAGED1, NUCB1, SPON1, SHE, NMRK1, ANGEL1, KTN1, SLC46A3, CD163L1, MAF1, VPS29, VCL, ZFHX3, RAD51B, NDUFB5, ALPK1, PAG1, ARHGAP21, PAPSS2, MYD88, ADIPOR1, ATM, RNF144B, SPACA9, NAP1L1, OSGEPL1, ZNF613, BBLN, EFCAB13, WWC2, NLK, RPS4Y1, WNT5B, BNIP3L, C3AR1, ARMCX2, HLA-F
Column: 41467_2025_58999_MOESM3_ESM.xlsx-C1Q_CMs-gene

Paper: PMC12006467
